Paper: PMC13714920
Source: Rummagene, which extracts columns of genes from supplementary tables. Genes are given as human symbols even where the study used another organism, and not in the table's order.

Column: v1.xml-Table_1-Antibody
Genes (15): PNPLA2, FAS, SREBF1, CPT2, NQO1, GSR, CD4, GATA3, GCLM, LPL, CD68, HMOX1, GCLC, TBX21, LIPE
